Paper: PMC7885350
Gene lists read by software from the paper's tables and supplementary files (Rummagene). Names were converted to human gene symbols, whatever the organism studied; row order is not kept.

Column: 12936_2021_3628_MOESM2_ESM.docx-0-Gene; 12936_2021_3628_MOESM1_ESM.docx-0-Gene; 12936_2021_Article_3628.nxml--Gene
Caption: the mutant allele A in IL-1β rs1143634 SNP (AOR: 0.66, 95%CI 0.46–0.97; P = 0.03**2**)  Additional file 2: Table S2. Genotypic-based association analysis for clinical malaria using co-dominant models
Genes (7): IL4, IL17F, TLR9, TLR4, NOS2, TLR1, IL10
